Paper: PMC4358841
Gene lists read by software from the paper's tables and supplementary files (Rummagene). Names were converted to human gene symbols, whatever the organism studied; row order is not kept.

Column: main.nxml--Gene_protein
Caption: are driven by chronic type I IFN production in the absence of virus infection (**Table 1**)  Molecular causes of selected type I interferonopathiesTREX1RNASEH2A, RNASEH2B, RNASEH2C (RNase H2)SAMHD1ADAR1IFIH1 (MDA5)TMEM173 (STING)ISG15
Genes (6): TREX1 ISG15 STING1 SAMHD1 ADAR IFIH1
